Source: Rummagene, which extracts columns of genes from supplementary tables. Genes are given as human symbols even where the study used another organism, and not in the table's order.

Genes (22): CSF1, TNFSF14, IL18, CD5, ADA, CXCL1, IL12B, CCL19, CCL13, BDNF, CST5, IL10RB, TNFRSF11B, CCL20, S100A12, CCL7, HGF, NGF, IL6, CCL25, CD6, IL10
Column: Table1.DOCX-0-Protein
Caption: of proteins were detected above the limit of detection (LOD) (Table 4 and Table **S1**)  Click here for additional data file

Genes (9): AFM, TUFM, FH, TRAP1, TTR, STOM, APOH, SOD2, A1BG
Column: fncel-10-00160.nxml--0_5_μM_fluoxetine
Caption: by fluoxetine. Total protein lysate from single embryos, cultured in ordinary medium supplemented with 0.**2**  Proteins detected by mass spectrometry that were found uniquely in 0.25 μM fluoxetine- and 0.5 μM fluoxetine-treated embryosProteinHPXNPM1PFN1HPPPIAC1QBPALDOAPGK1CRYZTUBB8ALPPL2ENO1HNRNPCPRDX1P4HBTXNDC17TPI1HNRNPA2B1HIST1H4AKRT8PEBP1PARK7UCHL3STMN1

Genes (12): YBX1, NUCLEOLIN, ATAD3C, RPLP2, TUBB4A, CLTC, SOD1, ATP1A1, RPS16, HBB, NSF, RPL8
Column: fncel-10-00160.nxml--Unnamed_4

Genes (24): C1QBP, P4HB, ENO1, ALPG, STMN1, PPIA, HNRNPA2B1, KRT8, PGK1, NPM1, CRYZ, TPI1, PFN1, HNRNPC, TXNDC17, HPX, PARK7, ALDOA, PEBP1, PRDX1, TUBB8, HP, H4C1, UCHL3
Column: fncel-10-00160.nxml--Unnamed_7

Paper: PMC4909759
